Paper: PMC12488652
Gene lists read by software from the paper's tables and supplementary files (Rummagene). Names were converted to human gene symbols, whatever the organism studied; row order is not kept.

Column: fmed-12-1654555.nxml-Table_1-Gene
Genes (25): ACE2, ACSL4, BRCA1, BSG, CDH1, CDK1, CXCL8, FASN, H2AX, H2BC12, HMGCR, IL10, IL17A, IL6, ITGB1, MCM2, MCM4, NFKB1, PCNA, PTEN, RAD51, SREBF1, STAT3, TOP2A, TP53
